Paper: PMC7218095
Source: Rummagene, which extracts columns of genes from supplementary tables. Genes are given as human symbols even where the study used another organism, and not in the table's order.

Column: fmolb-07-00082.nxml--Gene
Caption: 60 zebrafish LSD models with phenotypic data. A list of these models is in **Table 2**  List of published zebrafish LSD modelsSphingolipidosesASAH1*ARSAGALC*GBAHEXAHEXBMucolipidosesGNPTABGNPTGMCOLN1*Neuronal ceroid lipofuscinosesATP13A2CLN3CTSDGRN*TPP1Integral membrane protein disordersCTNSNPC1SCARB2*Glycogen storage diseaseGAAGlycoproteinosisMANBAMucopolysaccharidosisIDSLysosome-related organelle (LRO) disordersHSP5HSP7*LYST
Genes (16): ARSA, ATP13A2, CLN3, CTNS, CTSD, GAA, GBA1, GNPTAB, GNPTG, HEXA, HEXB, IDS, LYST, MANBA, NPC1, TPP1

Column: Table_1.xlsx-Table_S1-Table_S1_List_of_published_zebrafish_LSD_models
Caption: models with phenotypic data. A list of these models is in Table 2 (see **Supplementary Table S1**)  Click here for additional data file
Genes (23): ARSA, ASAH1, ATP13A2, CLN3, CTNS, CTSD, DTNBP1, GAA, GALC, GBA1, GNPTAB, GNPTG, GRN, HEXA, HEXB, HPS5, IDS, LYST, MANBA, MCOLN1, NPC1, SCARB2, TPP1
